Paper: PMC9546403
Source: Rummagene, which extracts columns of genes from supplementary tables. Genes are given as human symbols even where the study used another organism, and not in the table's order.

Column: ALL-77-2549-s001.docx-0-Target
Caption: subunit 1 (MT‐CO1), MT‐CO2 and prostaglandin D2 synthase (PGD2S) and anti‐inflammatory PGE synthase 2 (PTGE**S2**)  Table S2  Click here for additional data file
Genes (7): ALOX5, ALOX5AP, LTA4H, LTC4S, MT-CO1, MT-CO2, PTGES2
